Paper: PMC4402268
Source: Rummagene, which extracts columns of genes from supplementary tables. Genes are given as human symbols even where the study used another organism, and not in the table's order.

Column: v1.xml-Table_I-Unnamed_1
Genes (30): BCL2, BCL2A1, CA2, CCL2, CFLAR, DNAAF1, EDN1, EREG, FFAR2, GEM, KCNMA1, MAP3K8, NFKBIZ, NPR1, OR6K3, PLAUR, PLLP, PMAIP1, PNRC1, PPP1R15A, PTGS2, RECQL4, REPS2, RGS1, RGS20, RRP7A, TNFAIP3, TNFAIP6, TRIB3, ZNF544

Column: v1.xml-Table_I-Unnamed_2
Genes (24): ACOD1, ARL5B, BAG3, CCL20, CD44, CD83, CXCL1, CXCL2, CXCL3, DNAJA4, ELOVL6, ETNK1, F3, IL1A, IL6, LY6K, PHLDA1, PURG, RGCC, RRAD, SERPINB2, TNF, ZC3H12C, ZNF784
